Paper: PMC6509862
Source: Rummagene, which extracts columns of genes from supplementary tables. Genes are given as human symbols even where the study used another organism, and not in the table's order.

Column: 13041_2019_Article_466.nxml--Antibody
Caption: to western blot analyses and probed with primary antibodies at their respective dilution (Table **3**)  Antibodies used either in western blot analysis or immunofluorescence imagingGFAPSERPINA3NLCN2SNAP25CD68COMPLEXIN 2PSD95IBA1TTC8GAPDHHOMERGLUR1VIMENTINBBS2BBS3SYPNEUNSTBPX1VDACIL1β
Genes (14): AIF1, ARL6, BBS2, CD68, DLG4, GAPDH, GFAP, GRIA1, HOMER1, LCN2, RBFOX3, SNAP25, SYP, TTC8
